Paper: PMC8141346
Source: Rummagene, which extracts columns of genes from supplementary tables. Genes are given as human symbols even where the study used another organism, and not in the table's order.

Column: main.nxml--Name
Caption: DHX30, DHX57, and hnRNPA1, A3, D, DL, G (RBMX), R, U, UL1, and UL2 (**Table 1**)  RGG/RG motif containing proteins within SARS-CoV-2 N interactomeCAPRIN1DDX54DHX57DHX9EWSR1FAM120AFAM98AFBLFXR1G3BP1G3BP2HNRNPDLHNRNPUL1HNRNPUL2HNRNPDSYNCRIPHNRNPRHNRNPUIGF2BP1ILF2ILF3SERBP1POP1RBMXHNRNPA1HNRNPA3RPS10
Genes (27): HNRNPA3 ILF3 EWSR1 CAPRIN1 TSLIG3A RBMX IGF2BP1 RPS10 HNRNPUL2 HNRNPA1 ILF2 DHX57 HNRNPDL DHX9 HNRNPR HNRNPU HNRNPUL1 FXR1 FBL DDX54 G3BP1 POP1 FAM120A SERBP1 G3BP2 HNRNPD SYNCRIP

Column: mmc1.xlsx-interactors-Alternate_ID
Caption: Supplementary Dataset 1
Genes (119): MRM3 DHX30 RPL6 U2AF2 KHSRP RPS7 HNRNPR RPL13A RPL8 EWSR1 CAPRIN1 FUBP3 MOV10 PHF6 SRP9 RPL5 NONO EIF5B RPS10 RSL1D1 RPL37A SRPK1 HNRNPA3 G3BP2 FXR1 TSLIG3A RPL26 HNRNPUL1 RPL30 RPL7 HSPA8 RPL34 RPL27 IGF2BP2 MYBBP1A LARP1 TXLNA TRIM25 G3BP1 DRG1 NOP2 RPL23A BRIX1 RPL19 ZC3H15 PES1 DDX54 RPL37 UPF1 RPL36 FTSJ3 RPL27A RBM28 ZC3H7B PABPC4 SURF6 LTV1 RPL14 IGF2BP3 RPL18A ACOT9 HNRNPAB PABPC1 DDX21 MAP4 RPL22 HNRNPUL2 FAM120A RPS15 FBL HNRNPU RTRAF HMGB2 EIF2S3 POP1 IGF2BP1 SERBP1 RPLP2 H1-10 RPL10A NAT10 STAU1 PRMT1 EBNA1BP2 SRP72 HNRNPC RPS12 HNRNPD ABCF2 SYNCRIP EIF2S2 RALY LYAR ABCF1 ELAVL1 RPS5 RBMX ILF2 IQGAP1 HNRNPDL RPL18 RPL17 RPL23 HSPA5 ILF3 SRP68 DHX9 RPL35A RPL26L1 DHX57 RBM39 RTCB RPL13 RPL24 H1-2 RPL9 RPL15 RPL11 HNRNPA1
